Paper: PMC11055934
Source: Rummagene, which extracts columns of genes from supplementary tables. Genes are given as human symbols even where the study used another organism, and not in the table's order.

Column: 415_2024_12263_MOESM2_ESM.xlsx-Concatenated_Table-Gene
Genes (39): NOX4, TLR4, SPP1, RETN, UCP2, ANGPT1, TP53, COMT, VEGFA, NOS3, IL6R, IGF1, PTCH1, MPO, CRP, MDM2, IL6, IL10, ACE, TUG1, MT-CO2, TBXAS1, CYP4A11, KDR, HDAC9, ITGB3, PDE4D, CYP2C8, PATJ, IL1RN, TNFRSF11B, EPHX2, MTHFR, DIO3, MMP2, BDNF, PTGIS, XRCC1, WRAP53

Column: 415_2024_12263_MOESM2_ESM.xlsx-Inflammation_S1-Gene
Genes (14): IL6R, MPO, IL6, PTGIS, IL1RN, CRP, CYP4A11, IL10, RETN, MT-CO2, EPHX2, TLR4, TBXAS1, CYP2C8

Column: 415_2024_12263_MOESM2_ESM.xlsx-Vascular_Homeostasis_S2-Gene
Genes (7): HDAC9, NOS3, PDE4D, ACE, SPP1, ITGB3, TNFRSF11B

Column: 415_2024_12263_MOESM2_ESM.xlsx-Growth_Factors_S3-Gene
Genes (5): KDR, IGF1, VEGFA, ANGPT1, BDNF

Column: 415_2024_12263_MOESM2_ESM.xlsx-Metabolism_S4-Gene
Genes (5): SLCO1C1, COMT, DIO3, MTHFR, NOX4

Column: 415_2024_12263_MOESM2_ESM.xlsx-p53_S5-Gene
Genes (6): MDM2, TUG1, XRCC1, MMP2, WRAP53, TP53

Column: 415_2024_12263_MOESM2_ESM.xlsx-3-month_mRS-Gene
Genes (17): VEGFA, TUG1, TLR4, KDR, WRAP53, PTCH1, PDE4D, MT-CO2, CRP, UCP2, TNFRSF11B, MMP2, BDNF, MDM2, IL6, HDAC9, TP53
